Paper: PMC10542182
Source: Rummagene, which extracts columns of genes from supplementary tables. Genes are given as human symbols even where the study used another organism, and not in the table's order.

Column: ijmsv20p1399.nxml--Biomarker
Caption: CD8+T-cell biomarkers (CD8A and CD8B), CD4+ T-cell biomarkers (CD4), M1 macrophage biomarkers (IRF5 and PTGS**2**)  Correlation analysis of GPX3 with immune cell biomarkers in GCCD19CD79ACD8ACD8BCD4NOS2IRF5PTGS2CD163VSIG4MS4A4ACEACAM8ITGAMCCR7HLA-DPB1HLA-DQB1HLA-DRAHLA-DPA1CD1CNRP1ITGAX
Genes (21): CCR7 CD163 CD19 CD1C CD4 CD79A CD8A CD8B CEACAM8 HLA-DPA1 HLA-DPB1 HLA-DQB1 HLA-DRA IRF5 ITGAM ITGAX MS4A4A NOS2 NRP1 PTGS2 VSIG4
